Paper: PMC7906610 (part 1 of 2)
Source: Rummagene, which extracts columns of genes from supplementary tables. Genes are given as human symbols even where the study used another organism, and not in the table's order.

Column: elife-57345-supp2.xlsx-A-EFFECT_SIZE
Caption: condition (q-value <0.1; A: 613; B: 564; C: 564 and D: 464; Figure 3A–B; **Supplementary file 2**)  Document containing the output of the CHT test to identify eQTLs in each condition.Values associated with the most significant SNP-gene association are included
Genes (602): RFC2 SIRPA PREX2 TRMU CHMP7 WDR91 CPEB3 SCCPDH ANXA7 MAP3K7 CASP9 CSRP1 ATP6V1E1 WDR45B CCDC81 LRRC8D DNAH11 IGF1R LMOD3 GALNT16 PLCD3 RMP64 NBPF3 NDRG3 DTX2 FLCN PRPF38A PKP2 KCNJ5 USP2 PITRM1 ZNF302 FEM1A ARMC10 QTGAL FKRP SDC4 NIBAN1 RRP7A CSMD2 PSMF1 RRP12 SFXN4 COG6 RBM28 CCDC66 SLC16A14 FANCD2 NAPRT WDR7 CMYA5 CNN2 ZNF215 PSPH LYNX1 NEIL2 UTP3 NUCB1 NIPA2 DLD C19orf12 PRRC2C THEM6 ZSWIM7 CNN1 MBOAT7 STARD5 PELI2 MGAT5 COL6A1 STAT6 TMEM107 NUDT2 ZNF436 FTL IL1RAP CDK2AP2 MIB2 SLC5A12 PLEKHA4 DUSP1 CRIP1 RUVBL2 METTL2B SSC5D CYRIB ZNF112 PTPRM PDXK HMG20B LDHA MYLK PYCR3 EEF1D YY1AP1 CCDC169 TNFRSF10C RIGI RIF1 LYPLA1 NCLN GAS2L3 C20orf96 PES1 TRIP11 BIN1 ARPC2 SCG5 PHRF1 ZBTB40 ISG15 ZC3H12A ATF2 FSCN1 ARL6IP4 FOXRED1 TBX2 DDX19A ZMYM5 BANP ZNF419 FIGN TIMM21 FBLN5 FRA10AC1 TNFSF12 HACL2 GNAZ PLB1 ZNF329 FAM161B SLC16A6 RPS9 LGI2 SDF4 NRSN2 STK24 DCHS1 GOSR2 PSMC3 ARHGEF18 SLX9 JPH2 PARVA TMEM167A PIGX PIEZO1 EIF3C PEX11G NFS1 CHPT1 CDC37 ZNF354C LAMA2 KRT8 EPHX2 SEMA5A ADA2 SETD9 ST8SIA6 HDAC11 TTC23 ERGIC1 PEX7 RCN3 PCDHB15 CLPP PDK4 ACSF3 TIA1 TRIM11 ACP6 S100A3 CDON KLHDC1 UBALD2 SLC51A TMEM161A MUC20 PPIA HSPA5 TNFRSF19 TRANK1 FHL3 PELP1 IPO4 RNF34 CASQ2 DHRS4 SOX13 SLC12A2 VAMP2 WDR48 ZNF665 ZNF580 TANC1 INO80C DNAJC7 RALBP1 SSX2IP LGALS8 CXADR RNF123 C5orf63 OBSCN IGHMBP2 DPY19L1 HTRA1 BORCS6 ZNF133 CCT6A UBA5 HLA-F ACAA2 MAD2L2 BMF FSIP2 BASP1 GM2A TSHZ1 LAMC1 NOP10 XRCC4 KLHL25 LMBRD2 ZZZ3 HSPG2 CHKB LHFPL2 DES SLC7A4 ANXA5 RHOD MMRN2 STAM TUBA3D NUDT9 TEAD2 PWP2 RER1 IL4R ACTRT3 EEF1G COL18A1 COL2A1 JOSD1 SPICE1 MROH1 KIF26B DPY19L4 CHST15 NFIA CASQ1 INPP5B PUM1 TIMM17A RABEP1 AIMP2 DTNA BTN3A2 SLC7A8 RBMXL1 RO60 MEF2A ZFYVE21 SLFN5 HKDC1 WFS1 CD320 NTN4 FAM184B HLA-A FCSK NMD3 SCOC TMEM168 DLG1 HSP90AA1 SLC2A13 CASP8 PRKRA SRM PCDHAC1 ECT2 EMID1 MCFD2 INPP5K NDUFS8 SNX19 EIF2S3B NLRP2 IGFBP5 KAT14 PNMA8A CCDC6 VWDE RBP1 AHNAK2 AKR1B1 RAP1GAP2 KMT5A OSTM1 CYP4V2 CSNK1E GALNT11 SCD COMT THNSL2 EYA1 TPX2 SEMA5B DTYMK APIP IER5 SLC30A5 MICAL3 TRMT61A CSNK2A1 TBCCD1 LEPROT RPUSD4 GFUS TAX1BP1 MYL5 PRPH2 IL17RA PIGN MARCHF3 SMCO1 PAM PCDHB14 ARHGAP31 TMEM260 LAMA5 ZNF33B KLC1 CERS2 HADHB ZNF404 BCO2 CHST12 SAR1A IFT70A TMEM67 GRAMD1A TAX1BP3 CECR2 ANKS6 ATE1 STX7 EFR3A ACOX1 DRC8 CTSA PGAP1 NADK CPS1 PPFIA4 CANX HEBP2 SORD RMND5A EIF5B RNF6 BCKDK ACTA1 AMOTL1 CBLN3 ERAP1 FJX1 SIVA1 OR2W3 PLXNA2 MTA2 YDJC GRIN3B CCDC86 AGRN IFT22 TAFA5 VCAN CDYL GATAD2A ATG16L1 HPS4 ZNF544 ABCA7 NFKBIA HEATR1 NDUFV1 ENTPD4 CERCAM DAGLB EWSR1 TUB TRMT9B KCNJ12 CES4A SEC61B CCNI NLGN1 CTDSP2 MAN2B2 SLC35F3 TMEM106B BCR MGMT PTMA XRRA1 FYN INSIG1 YAE1 DDX21 HEMK2 BIRC2 PTBP1 SPN CEP20 MAP2K3 ECHDC3 DYNLT1 GPR153 HCN2 DTX4 CTTNBP2NL AP5Z1 GOPC CGGBP1 CALHM6 MPRIP OSGEP SNX13 LAMC2 TMED8 ADO C1orf198 MRPL52 CYP1A1 CEP104 PLA2G4C MELTF SH3PXD2A C1orf174 NDFIP1 PATJ LSM7 MORN4 CRACR2B TTLL1 CCDC85C KYAT3 IGFBP3 CCDC57 MARCHF1 DAAM1 ZNF74 SPATA20 IREB2 RALGAPB NLRC5 SRSF11 IDH3A GRHL1 MRTO4 TGDS ADPRS SCN4A SMC6 PERP ZBTB44 NEFH MYH6 RNH1 EYA3 WNT11 ATP9A PPFIA1 MCM9 ODF2L CCDC91 AEN PLPP3 KATNA1 ANO10 PSMC6 EHD4 REST MAP3K11 MICU3 FANCI ARSB NDUFA10 ZDHHC2 TSSC4 ZNF473 FREM2 NDUFA9 TVP23B UBE2Q1 PEX26 SMPDL3A CLUH PANK3 TMEM221 TACR2 COX6C TMEM80 TNNT2 PLN ATXN7L2 NSA2 VRK3 SCAMP5 DARS2 MAST3 INA SCAMP2 RNF181 SHD IL11 SREK1IP1 LACC1 THY1 ARHGAP10 GTPBP1 WSCD1 PCSK4 PLIN4 RAB31 L3MBTL2 TEP1 RRAS2 TTC38 MRPS31 NID1 JAML ADAMTS17 MYBPC3 IGF2BP1 DPH3 SLC39A13 RHPN1 TIMELESS DGUOK PPAN DNAH10 SGCD MSI2 PHF11 MZT2A CHDH FGD6 CCDC110 POT1 TAF10 ACTC1 MAB21L4 METTL27 TSLIG1 PCBP4 IFFO2 PRMT2 MPZL1 PLCE1 CHLSN PLCD4 KCNK3 ATP6V0E2 ERAP2 ZFP41 APLP2 DIRAS1 CLCNKA EIF4E2 CASP3 VSIR GFRA1 CCDC50 GLI3 LRRC15 CARD10 PLK5 ACSM5 GEN1 PYROXD2 ARHGAP29 H3-3B GPR17 MRPL40 ISCA1 SMAD2 QSOX1 UBQLN4 RNASEL INO80D ABCD4 FOXRED2 LYST VDAC1 DDX11 APC2 XPR1

Column: elife-57345-supp2.xlsx-B-EFFECT_SIZE
Genes (557): CENPQ SEC22A GSTM3 POP5 PLN GTPBP3 TASOR FMN1 UBQLN1 MYBBP1A BIRC3 NEIL2 AKR1B1 DDN GUCA1A CTSB PEAK1 C20orf96 PPIG KMT5C SCOC SERINC5 LMNB2 DMAC2L NBPF3 ACAT2 PPP4R2 SVEP1 CRLF3 CITED2 YIPF1 DARS2 TRPV1 CBARP THRA TASOR2 YKT6 MTARC2 GSTZ1 AMOTL1 MTG2 ATOH8 ADCYAP1R1 TBC1D9B ABRACL SP1 ST6GALNAC2 MYL7 ETHE1 CNTNAP2 BLVRA CCPG1 ARHGEF18 DCHS1 LZTS2 PLA2G4C NENF USP31 MROH1 COL18A1 CBX6 VPS28 STX2 CDKN2B RNF166 DDX11 CFL2 NAPRT ZNF766 APC POLA2 SLC51A ARF6 TXNL4B L2HGDH EIF3C CCT6A SNRNP200 RCAN1 PWP2 OSGEP POMT1 STK10 IKBKB PLK5 PPP1R3B GATAD2A MME HEMK2 NIBAN1 SPOCD1 SERTAD1 ZBTB47 BCR TRAF1 INF2 SYNDIG1L EIF2S2 PDHX SPIN1 STEAP3 THOC5 MATN2 ART3 CELF1 MFSD12 CDC5L ZNF587B ATG4C SNAP23 ZNF404 OR2W3 ELMOD2 ISCA1 SV2C STYXL2 HSP90AB1 TNFRSF19 AFF3 SIRT1 MORN4 SLC33A2 PSMB6 ELK3 STXBP4 AGO2 ZNF845 NEK11 GIPC1 ZFAND5 RWDD3 KIF26B BRAT1 CENPS LOX PKP2 TMEM14C KXD1 ZNF292 SARS2 SH3BP1 PLXNA4 TXN MOB2 ACTL6A COLGALT2 DOCK1 ABHD10 CCDC32 KCNJ12 RAMAC AFG3L2 FRAS1 ZNF792 QRICH2 SMC2 ZNF394 FAM171B DMKN BCLAF1 FRA10AC1 NUCB1 LIAT1 ZFP41 ARRDC1 ZDBF2 EPHB4 PDZD8 BMF KPNA2 PTGFRN NAV1 SNRPN NUDT13 ANXA1 SPATC1L MAB21L4 ZRANB1 RAPGEF4 MBOAT1 TWSG1 LYPLA1 MZT2A BCKDK EIF2S3B TNPO3 ATP6V0E2 THNSL2 SPTSSA DES SLC2A13 SYT11 CYTH3 PSPC1 ACTR6 ZNF585A ACSF3 TGOLN2 TTC38 PPM1A DENND5B DHRS4 AHNAK2 NTAN1 LYSMD3 MUC20 RASAL2 EBNA1BP2 TSLIG3B LPAR3 MAP2K3 CSMD2 CACNA1G NOP56 NUDT15 OGFRL1 ZNF721 ALS2CL LHPP PPARGC1B HDAC11 DEF8 REEP1 RPAP1 RNF34 PHLDB2 FBXO7 IGFBP5 TMEM161A TRNP1 GSTO2 KRT19 CUL1 CD109 DROSHA SBNO2 FKBP10 TMEM11 S100A3 HEATR1 MITF FXN AEN CNN2 FANCL ANTXR1 GFM1 ESYT2 ALG12 GJA3 CUL2 PEX39 ZNF132 TATDN2 CHST10 SACM1L CCDC66 METTL27 VRK3 SDF4 PCF11 VSIR ENTPD6 DZIP3 XPR1 NOC2L CHSY1 TNNT2 KLHDC7A TLE2 MCFD2 KCNJ5 ISG15 PTRHD1 NECAB3 UCP2 FEM1A GM2A CCDC6 SEMA6C MPRIP POPDC2 LRRC38 NMD3 TET1 CHORDC1 SCD C1GALT1 SIVA1 LIG4 SUCLA2 DYNC1LI1 VCAN CCDC169 ZNF611 IGFBP3 IL6ST PROSER2 PUS3 CABLES2 NDRG1 ZNF551 CCDC50 COX11 RRAS2 TMCO1 ACOX3 PIWIL4 ABCA7 DDX21 LPL LTO1 DGKZ ABCD4 POLR2E PPP1R3E ARMC10 CLTCL1 NABP2 CCDC122 HEBP2 PLEKHA1 C1orf159 ACTC1 FAM149B1 PGM5 POLR1B RPL9 DPAGT1 ID4 TGDS IDUA ZNF577 ZNF37A TACR2 FADS3 RHPN1 MED15 PPIL3 NDRG3 CYP4V2 SQOR RCC2 ADAMTS17 CARD8 STARD3NL ASAH1 CCDC93 C1orf174 STXBP6 TMEM107 SLC25A46 COL6A1 RPS6KA2 SLC16A14 GLUL RRP12 CBLN3 MRPL48 CATSPER2 LMF2 CCNG2 ANKMY2 SLC25A32 ZNF44 CFAP126 TUBA3D HLA-A CHID1 NGFR OBSCN NLE1 DTL SHPRH MYO5B PYGL TNFAIP8 ZNF266 ZNF33B PPP1R3C ARID3B LRRC15 MRPS10 POLR1H PSMD2 RNF141 ARHGAP1 ZC3HC1 CHLSN KIAA1586 NDUFS8 CRACR2B ECHDC3 PRKRA ICA1 ARRDC4 PYROXD2 SPRED1 AAAS PODN CD81 ZNF419 TRAM2 PSTK LGALS8 GOT2 GRAMD1A SLC66A2 CARM1 WNT5B SCAND1 TRIP11 CMTM7 AQP10 NEFH EFNB3 EIF6 PIEZO1 ULBP2 STX10 PRKD2 YIPF2 HNRNPA1 DOK7 FBXW8 SHC2 ERAP2 IWS1 SORD LYNX1 NLRP2 OGFOD3 NAALAD2 PSAPL1 DIRAS1 RAPGEF3 EDARADD EEF1D VPS13A CES2 PLXNA2 SLC17A9 DPH2 GPR108 ACSM5 PSMG3 RYK EIF3A LMNA RNASEL COQ3 EIF4E2 HPN RAD52 ADA2 WFS1 CHMP2B RADIL LMOD3 TRIM11 NUDT1 ZNF717 DTNA NFATC1 AKAP13 SPICE1 MYH6 SPTBN5 BMS1 EWSR1 UNC119B CCDC57 AGRN NT5C2 DELE1 MALSU1 MYH7 CHST3 SLC7A5 PPFIA4 DNAH11 FRMD5 NFIC NOL10 IQCE GPM6A SMIM11 TBC1D4 XPNPEP1 STK11 TSSC4 RCN3 SETD9 SPNS2 CD164 L3MBTL1 ZNF589 SRP14 NCLN HELLS LAMC1 ZKSCAN7 IFFO2 LDAH LAMA2 RPUSD4 GFUS PIGM ATP2B4 THBS2 TEKTIP1 ARID5B FAM114A1 NAP1L4 MAPDA INTS10 TSLIG1 CEP104 YES1 GALNT16 TTC21B GTF2A1 MRTO4 CENPL UBE2Q2 TESK1 MED17 CYP26B1 BRI3BP FBLN5 CERS6 INHBB SCAMP2 B4GALNT4 WNT9A ZNF557 RELL1 SCUBE2 BMP10 SAXO2 PTCD3 DCAF16 SHISAL1 SOX13 SNX13 AKIRIN1 SEMA5A H4C16 LRRC42 LAMC2 CSRP1 DISP3 PDLIM3 CACNG8 OSTM1 PPP4R1 LRP10

Column: elife-57345-supp2.xlsx-C-EFFECT_SIZE
Genes (553): ALG6 FAM20B QSOX1 GDI2 ACSM5 OSBPL1A PPAT EXO5 PIEZO1 FOXK1 PLK5 RFX1 RPSA MGMT FHOD3 HEBP2 METTL4 SCOC STARD13 PLA2G4C IKBKB PER1 ACTC1 ART5 MRPS9 MORN4 HLA-A LRRC15 KLHDC8A NDFIP2 ZNF792 NDRG3 ACTR8 ZNF782 IGFBP5 COL18A1 NAPRT ZNF177 SERAC1 ZNF585A SDHAF1 BRAT1 TMC7 SORD CBLN3 PRRC2C CAPN3 ADA2 PRR5 OSBPL5 CBARP CIBAR1 LTO1 TBK1 RPS15A GSTM3 SLC7A5 BMP1 DES COMT SNRPN BBS7 AIMP2 SARS2 PHGDH MMS22L XRN1 ZNF37A RUSC1 AP3S1 TENT5C SDC4 THNSL2 USE1 METTL2A PHF11 KCNA4 ALDH16A1 COG6 YY1 DRAXIN MAP6D1 ANXA11 VSTM2L VPS13A RCN3 VCAN SUPT7L NAPEPLD SETD9 LSM14B ZNF253 CDC37 TRIP11 ZKSCAN7 ZNF189 FBXO10 WASF2 CAPRIN1 LAMA2 PXDC1 CMYA5 MZF1 UCK2 NIPAL4 KRABD3 NCAPD2 HLA-F ZBTB40 ESYT2 TGS1 MED16 SFXN4 SPNS2 ZNF618 CNN2 TMEM38B ABCB8 LPGAT1 TVP23B LARS2 TMEM71 SCN3B QPCTL SLC16A14 CEP104 OR2W3 TBC1D32 FKBP10 CD74 PACS1 MYOM2 FBLN5 PTRHD1 RTEL1 CCDC6 KCNJ14 ZNF91 PRPH2 PRPF38A RNF103 BCS1L FPGS XRRA1 CSPG4 CD276 GPR137C GATAD1 FBXO28 BPNT2 PCNX2 SLC66A2 STK38 NBPF3 SLC6A12 KCTD20 TCN2 HNRNPK SFI1 KIAA0040 NEFM NSA2 CCDC57 KIF26B ANXA5 NDUFB7 ATF6 PLCXD3 IL6ST SEPTIN8 P4HA1 PCYOX1L APRT SNRPA1 NUDT2 ARHGAP1 ATP6V0E2 ABCD4 CRELD2 RHOA KCNJ5 MAPK14 PCDH9 TRIP10 PHYKPL MTCH1 DHRS4 DNAH11 ZNF276 ZNF763 DIP2A HSP90AA1 FAAH S1PR3 CEP19 LRIG2 CERS2 LDHA ME2 MANSC1 ZNF766 HEMK2 TOMM34 CPEB3 SSC5D ASRGL1 PSMF1 NGF DDN PHLDB2 EIF5A PCDHB15 BMS1 RRP12 FAM241B RC3H1 BOK COMMD8 RNASEL HACD2 HMGN2 TTN ZNF28 PTP4A3 METTL27 FUT2 SLC51A MAPKAP1 ITGA4 NLRX1 ULK3 ACSF3 ACSL1 TSLIG1 HNRNPC MAPDA MPRIP MICAL2 SIVA1 ZZEF1 TTLL1 SDF4 PSMG4 DRC8 NIBAN1 VSTM4 ZNF329 ARRDC4 ZNF79 RBMS1 PRSS23 DHFR SATB2 C1orf159 NUBP1 TMX4 CTSC DACT3 GGT1 EIF4A1 MEGF6 CCZ1B NOP16 TRIM11 ATOH8 JPH2 ZNF302 PLN NLRP2 CCDC180 TGDS LAMC1 SGCG SPATA20 SPART DARS2 HTRA1 ODAD3 CLN6 GUK1 WTIP ZBTB44 CCDC81 GNAQ TTC13 BCAS2 ATXN1 DDX11 EIF2S2 UCP2 WIPF1 SEC31B NCLN PHF19 DELE1 CDK5RAP2 TPCN2 NEDD1 CGGBP1 SNAP23 UQCRB WDR62 KCNJ12 BACH2 RAPGEF4 ASAH1 PKDREJ ADD1 ST6GAL1 CDK14 VSIR AK5 PSMB7 UCP3 MAPK12 CENPQ ADAMTSL4 PSMD2 PHB1 RBM5 SPATC1L COX6C PPARGC1B SH3BP1 BCR VAMP2 LMNA AQR WBP1L LACC1 SLCO5A1 RBBP5 LNX2 PLEKHA1 WDR45B SEMA6C PGAP1 ZNF33B FLG PITPNA CCDC169 TMEM161A CBL EFHC1 GRB2 ZNF415 WFS1 OBSCN CACTIN HSPG2 ANKMY2 HSD3B7 DDX56 ZFP82 KLHL11 SLC16A3 BOD1L1 DDIAS ERAP2 PDE4A ARHGEF2 PSAPL1 RMND1 VRK3 PSMC6 STK17A TSSC4 PCTP ATP6V0A1 SLC33A2 ANKS6 SPTBN5 PARVA ZNF318 PINK1 SYNM ARF6 ZBTB49 ZBTB48 TM9SF1 MYBPC3 ACSF2 CXADR CDC42BPG MIS18A STARD5 KMT5A MCFD2 CCP110 PRDM8 SRSF5 LMOD3 NEFH CYB5A PPARA CPSF7 GOLGA8A SMIM8 RAB3GAP1 GUCA1B NDUFB1 WLS CPOX RMP64 ABCA7 ERGIC1 ZNF749 LPP BSG PROSER2 ENTREP2 PDZD8 TAF4B SCNN1D XPNPEP3 L2HGDH S100A3 PABPC1L CAVIN4 HAP1 RASAL2 IBTK NPAS2 MYADM MRTO4 ADAMTS10 MYO6 FLCN DIRAS1 COL6A1 NMD3 NCS1 MOB3A EMP2 NDUFS8 GOT2 REEP4 U2AF1 DMAC2L ZSWIM9 ZNF584 LPL TAGLN SMYD1 CTC1 PPIA ZBED8 SOHLH2 ZNF419 AMOTL1 SPRYD7 DEF8 SEZ6L2 ZBTB47 C1QTNF6 NAP1L5 HKDC1 XPR1 HLCS PAIP1 NSMCE4A TGOLN2 CDKN2A WDHD1 GALNS DPYSL4 TAF6L ZNF224 PCM1 NUP160 POLE RHNO1 PLK4 ARMC10 VIPR2 ZNF548 AK2 CCDC12 COQ4 COL4A4 EXTL1 GPR108 SLX9 MUC20 CFL2 SAXO2 AKR1B1 ZXDC REC8 STYXL2 METTL2B TRIM44 NSMF AHNAK2 WNT5B EIF2S3B ZNF77 NUP205 ZNF317 SLC25A37 SHLD1 ATP2B4 ARSG CSRP1 LYPLA1 ACP6 MAGI1 HNRNPH1 KDM5B MZT2A BLK ARFGAP3 RFWD3 PSD3 SORCS2 ZNF714 KATNBL1 TMEM106B PHACTR4 CYP4V2 RPL28 RIMOC1 CMTM5 RACK1 CSNK1A1 TIMM21 UNC119B HACD1 GFM1 EML2 NUCB1 GPS2 LAMC2 GAPVD1 TMEM63A PRKRA UBXN6 PLXNA2 TRIM67 PDE1B MAP2K3 SNX19 CSF1 BCLAF1 BBOF1 MYH6 SRPRA SUGP1 MAP1S PANK3 KRT19 ENOSF1 ATG4C

Column: elife-57345-supp2.xlsx-D-EFFECT_SIZE
Genes (456): GPATCH4 FBXO28 SLC25A37 PSAPL1 ACTR8 STK24 ANKRD49 COPB2 AQP10 REST IFNAR1 PASK MOB1B GAPDH NSA2 RBM22 CRCP SPTBN5 SETD9 ADA2 FGFR1 STAMBPL1 ZNF37A ZNF749 VAMP2 BTN3A2 TMCO1 PRP4K APOL2 ZBED3 TIMM9 NAPRT PYGB KCNA1 EIF3C VCAN ZNF83 IFT70A NCLN CAPRIN2 LRRC15 CXADR NUP205 RNF126 ACSM5 KCNA4 SIVA1 UBE3D HK1 RIMKLB PSMC6 SYPL2 GSTM3 EIF5A ZNF398 DDX11 MICU3 TSC22D4 IL33R CMTM7 LIAT1 NAXE TOR1B SUPT5H DOK3 TEAD2 LMOD3 JPH2 CWC15 MPP2 RHPN1 UCP2 DDX56 PANK3 CERS6 EIF2B2 ADAMTS5 ZNF28 TYSND1 TTC38 ZNF584 PLXNA2 HECW2 CTDP1 MYH6 CLSTN2 GNPDA2 ZC3H11A UEVLD CNPY3 METTL27 ERAP2 RNF181 PLK5 RNPEP SDF4 CCDC12 GPR108 DLG1 TNFRSF19 NCAPD2 ZNHIT6 CEP20 EXT2 DOP1B PKP2 LYNX1 ZBTB47 ANXA5 CCT6A ZNF135 ZSWIM9 SPTY2D1 ZNF517 METTL2A LAMA2 TARS1 INTS1 CHRAC1 APIP FGD4 LTO1 CDR2L TMEM44 SORD STK25 SLC38A12 AMOTL1 ZDHHC2 CDK13 CD320 FUCA1 HLA-F MFSD12 DKK3 CCDC27 ENC1 DAGLB LYPLA1 SEMA5A PRKRA RAP1GAP2 CPSF2 ATXN3 DHFR OPA1 ECHDC3 ZNF468 METTL2B ZBTB38 TNNT2 YY1AP1 TM7SF3 KDM8 NEIL2 SFXN4 CCNB1 GALNS PPP4R2 DEF8 AP1G2 RASAL2 NOP16 ADRM1 LGI2 ARMC10 BFSP1 RASSF2 ANKS1B PARVA SRSF5 MRTO4 AK2 ANKRD27 TAF8 SCOC CAT AHNAK EVL UPF3A ERGIC1 COMT ASAH1 MRTFA GALNT11 MEF2A ADHFE1 RNF141 HSP90AA1 CYP2E1 ZFR2 PGAP1 SIRPA METTL4 FGFR3 C8orf82 ZNF302 DACT3 PLA2G4C PAFAH2 LRRC27 C19orf12 SCARB2 MAPDA LMF2 BMPR1B BDP1 NAAA CCDC81 HTRA1 ANTXR1 NBPF3 LDHA RPL36AL RPSA CCT7 AP1B1 ATP8A2 SLFN5 COX6C PLPP3 WEE1 TUBA3D CCDC50 MAPK8 TRIM5 NLRP2 AHNAK2 CFAP74 CERCAM ZMYND19 C9orf72 PTOV1 AMH ARAP3 ERAP1 VPS26C CCDC122 PPP1R12C GFM1 CENPQ CLCN3 FBLN5 KLHDC7A MGAT4B ETV1 NRXN3 CPS1 S100A3 RPS9 HMGN2 IFT88 SEC22A HEMK2 IWS1 OBSCN SPART WFS1 MTG1 MIS12 KIF1B PPFIA1 AEN RRN3 TRIM24 GOT2 ISCU HPS1 FJX1 DIRAS1 TSG101 TBX18 PACS1 WTAP CLN6 OSGEP SLC30A6 M6PR SLC6A1 IER5 ATP7B HSPG2 SHC2 XPR1 EIF2S3B MZT2A FKBP8 CARD8 RPL9 FRAS1 RSPH3 LAMC1 CHMP2B ZNF543 GSTP1 TEKTIP1 DUOX2 SERAC1 NINJ2 PDHX C2CD2L TMED8 CNN2 SNW1 ATP6V0E1 FOXC1 KCNJ5 MYO1G NIPSNAP1 ZNF419 CLSTN1 CCDC32 CD151 FOXRED2 DDX21 CCDC6 OR2W3 TGM1 TRAF1 ZNF792 ABCD4 RNASEL CERS2 POP1 NEFH ANK3 ZNF266 GDF11 SRSF11 ZDBF2 CYP4V2 RECQL TNKS FOXP4 SLC30A1 ITPA HLTF ANO8 TMEM106B ZBED8 TTC4 WNT5B ACSL1 SLC2A11 C2CD4C AQR NOD1 PPIA USP6NL PRKCD GBP3 DHRS4 WRN F2RL3 NUCB1 CD164 RYK SHLD1 ARF4 HPF1 PRPF3 DES PIEZO1 TTLL4 GPR17 TMUB1 ZSCAN22 RC3H1 LRRC38 DCHS1 CCDC57 TSPAN11 LGALS8 MLXIP RDH14 CLN5 ATP2B4 RPUSD4 SPRYD7 MUC20 QSOX1 PMVK CLN8 COL6A1 SUPV3L1 FAM185A SSC5D KNL1 NOP56 DBF4B FAAP24 NOL10 AKT2 OTOGL LZTS2 HLA-A ORMDL1 EIF3D NCOA1 OSBPL5 RRP12 AGRN DAAM2 SCRN3 SYT2 DFFB MED13 SLC16A14 PDGFB ISG15 ZNF445 ST6GAL1 KLHL24 GOLGA5 RANGAP1 KIAA1614 MICAL2 ACOX1 PTAR1 SPATA20 SAFB2 FASTKD2 SYNM UBOX5 CRIP2 ZBTB49 BBS5 ANKLE2 BCR SMC2 NDRG3 ZNF776 ACTA1 KNOP1 RAVER1 FHIP1A ACADVL AGPS CHST14 SLC44A1 ZC3H13 ADRB1 TULP3 ABHD11 THNSL2 CMYA5 CSNK2A1 ZNF276 MED17 APCDD1L CANX CAB39 TRAPPC13 GOLPH3 HEBP2 USE1

Column: elife-57345-supp1.xlsx-Response_genes-ENSG00000000457
Caption: of cells that were positive for the cardiac-specific marker, TNNT2 (Figure 1—figure supplement 2; **Supplementary file 1**)  Document containing tables listing experimental batches, cardiomyocyte purity, oxygen levels, RIN scores, sequencing read numbers, identified response genes, eGenes in A, B, C, D, dynamic eGenes, DARs, caQTLs in A, B, C, D, dynamic caQTLs, DMCpGs and GWAS trait overlaps
Genes (2072): MRGBP PRR5L BTBD7 WDR33 OGFOD2 CPM C8orf58 ZNF416 PLEKHA2 HIPK3 MPV17L2 DCLRE1A RAB40C TRIM63 FBXO31 GGA3 NUMA1 ZKSCAN4 DDIT4 TP53I13 PUS1 MAP3K9 INSIG2 ISM2 NUCB2 TMEM198 TMEM115 SAR1A CD160 CDYL ST7L NAB2 TBX20 ADM CPSF6 CPSF7 DNAJC28 CD72 NUP54 DIP2C MED16 PUS3 ZNF480 ATG101 KIAA0513 RIPOR2 ORC5 TBC1D5 CBFA2T2 ZNF691 RABL2A ANKRD1 MLLT10 PANK3 POLR1C EXOSC3 CCDC85C SLC35B2 TRIM27 MRPL4 KCNJ6 TMBIM6 MEF2A RPS21 ZNF552 HINFP KDM5B ZNF649 ZXDC ANP32B RNF122 GPSM2 CAPN12 CADM4 SIAH1 ZNF408 PIGU LRRC14B SETD7 GARRE1 ZNF879 RNF169 KDM4D SETD2 FAM43B C2orf68 GLIS2 ACP2 PEX12 CRYBG3 PPME1 FOXK1 ZBTB4 SERTAD2 KDM7A LCOR SIRT7 PSMB1 CD63 SLFNL1 ZCCHC14 CYB561D2 IRF2BPL ZNF350 PCF11 PPP2R5B N4BP3 ZSCAN2 THAP7 EMSY INTS5 DNAJC4 SLC18B1 ZNF296 ERC1 CSTF3 TSPAN3 POLN PHF13 PSME3 GADD45G KDM6B DUSP2 UNC50 TMEM87A SPRTN MAP2K1 ZFAND4 KRABD5 SLC25A30 RAB30 EBPL RFX2 PPP1CB ZNF470 HS1BP3 ZNF398 ATP6V0A2 NCKIPSD FDXACB1 EMC7 ING4 SLC25A44 SOCS6 ZNF787 FAM120B POFUT3 CCDC61 RBM33 LATS1 CKLF WWTR1 HSDL1 TBC1D14 KDM2B HAPSTR1 LSR TMEM74 SGPP1 FAM110C GSTK1 PRKCE FAM13B KLHL21 TMEM80 RCOR1 ANKRD12 PGAP3 TRAF3IP3 CLCN3 TSC22D1 PCTP TMUB2 SAV1 AEBP2 CREB3 LYPLA2 EDRF1 ZNF175 VPS4B PWWP2A OSBPL1A DDX5 ZNF43 PIGT PPIL4 NELFE TMEM254 FEM1B CENPC TFRC ALKBH5 AGAP1 DDX54 EGR2 ZNF260 JRKL ZNF573 UBE2R2 C11orf96 UHRF2 PRKAB1 TMED4 SEC11C UBE4A RASSF9 KTN1 UBE3C SNAPC3 CEP112 MACIR EPC1 EHD4 ULK2 PIGS SNIP1 FBXL7 GTF2H2 FLYWCH1 PRKAR1A NSD3 ZNF519 EPC2 ZFAND5 ZBTB35 AVPI1 AVIL JPH2 STARD3 HOMER1 ZNF253 DFFB ATF2 TTC12 TRIM23 PURA MGAT2 ZSCAN30 CLPTM1L ABHD14B INTS12 PPWD1 LONP1 TGFA UBOX5 NPTX1 EGR1 TMCO6 EIF4H PAG1 RPL36AL WRAP53 SLC25A28 PHF24 FANCE TGIF2 RNF19B SPTLC2 PPP4R2 ZDHHC5 FBXO42 BRAF SLC2A3 STK36 MAP4K3 SPRED1 PYGO2 GRB7 NRIP2 ERF SCAF4 DAPK3 SLC33A1 ZNF442 PROSER2 POLR2H FICD PIM1 PPM1B ATP2A1 SLC13A4 KCNJ12 PARD3B YEATS2 CPSF4 ACBD3 TMEM184C SKP2 SEC11A PPP1R12C NCK2 C19orf18 PCBP1 ZNF148 BLOC1S6 ETAA1 SETX TMEM250 GOLPH3 CAV2 QKI MAZ CCDC97 MINPP1 NIM1K AIG1 RNGTT RLF MUL1 CCSAP KHDC1 SF3B4 LRP11 ZNF223 GDAP2 THAP8 SNX29 ABR MBNL1 ZBTB44 PLOD2 AGPAT5 RAB21 ZDHHC1 ANXA9 HYCC2 CEMIP2 REST YOD1 AP4E1 SIK2 SLC22A4 RUSF1 TMEM25 DHX29 SPNS2 GTF2H2C RERE MARK2 ATF3 PHLPP2 HYLS1 NR4A3 GLI4 CDC27 EID2B ACKR2 FBXL17 ZNF638 RXYLT1 JTB RPE TRIM26 TAF5 FADS1 SRP72 GUK1 EOGT LNX2 TENT5A TATDN2 KLHL11 SYDE2 LAT2 TRAPPC14 DISP1 HYAL2 TRIM2 TADA2B ZNF200 SRSF7 GDPGP1 PPT2 TSKU CRKL BLOC1S2 TBC1D8 MICALL1 C2orf72 SLC3A2 NIPAL2 IDE ZNF112 KIAA1958 BTG1 PPP1R3C ZSCAN29 BCDIN3D TOLLIP ZEB1 CYSRT1 IL17RB NFKBIE NOP56 CZIB ANGPTL4 RHBDD3 ZFC3H1 LMBR1L CTDSPL2 ZCCHC24 IRS2 GCLC ALKBH2 CCDC184 EGLN3 ZNF222 ZNF284 RNPC3 FAM117B TXNDC11 USP3 ADRB1 FOXP1 ZNF816 DNAJB5 KDM3A SFT2D1 SIVA1 CREBRF JMJD6 ZNF587B ARGLU1 ZNF559 AKAP5 ZDHHC12 NXN NFKBIZ REXO1 SH2B2 RBM15 RETSAT SH3BP4 ZUP1 TYW2 SEC23A GPALPP1 UBE2QL1 SRF KLF7 COX11 ZNF532 PCLO CHAC2 EDEM3 PPP1R3B ZNF436 UBIAD1 RNF216 BACH1 POP5 AFMID TTC17 EIF2AK3 GTPBP1 RELA ZNF169 AQP11 NINJ1 SLC35H1 LRIG2 PRSS53 CD83 TFAP4 STC2 TMEM209 DAB2IP TTC31 SMARCA5 LTB4R ELAC1 DIP2B DORIP1 RAB3IL1 PPP1R10 PIK3R3 DPF3 ADORA2B POFUT4 RAB11FIP5 SACM1L RNF24 KCTD11 UVRAG SEMA4G ID2 YIPF3 ZNF334 HEMK1 TMEM50B FOXK2 PROCA1 TRIOBP ZNF586 FAM53B ZNF234 SLC50A1 RASGEF1B RBAK KRIT1 LPCAT3 PIGB CNOT8 SLC71A2 SERINC4 PPP3CC FZD8 PATL1 CALHM6 KANSL1 USP25 FHIP1B WDR73 DAD1 INTS2 TRAM1L1 SAP30 RFXAP QARS1 TSLIG3A KDM4C CFAP157 GIN1 MPPE1 LYG1 SCAND1 LIG4 CITED2 NAIF1 CHMP7 ERO1A GSTA4 NFKBIA DOT1L RFWD3 UNC5CL CSF1 FKBPL BNIP3L JAGN1 SPSB2 BCL2 ZNF773 ZSWIM5 SHB MLLT1 PHF21A BICRAL LYSMD4 PRDM11 SECISBP2 TOB1 ZFPL1 PPP1R14C SOCS5 TEAD1 BNIP3 CAMLG ATAT1 SLC36A1 CCDC43 TOR3A MICU1 SLC38A7 AGAP5 CROT MPP2 ARHGAP35 MED30 RGS3 SINHCAF RBM45 STRN3 TMEM67 ALKBH6 ACTB ZNF793 ZNF549 GVQW3 SLC27A4 GPAM ZNF345 NUDT9 NCOA5 DIDO1 RAP1GAP2 SYT2 FUCA1 UFSP1 YTHDF2 ZNF407 TSHZ1 PABPN1 RPS26 NDRG1 SWSAP1 KBTBD2 RAB40B GRINA P4HTM USP31 ALG2 RDH5 TRAF6 PDCD7 LHFPL2 MFN2 MSANTD3 ZNF347 CDC42EP3 ZNF688 SNRK VPS51 FAABTP TSC22D2 TANC1 PUM1 FLRT3 MFAP1 OSGIN2 LLPH PDIK1L FBXO5 ZDHHC16 DUSP8 WRNIP1 HECTD3 HERPUD2 TENT4B TRIM52 MANBAL DHRS7B ACTL6A ZNF684 PLEKHF2 UTP4 MAGI3 PPP1R3G TCOF1 DENND2C ANP32A TRMT5 ADAM8 TM9SF1 HDHD5 ERMARD LPP CERS2 SLC8A2 ZNF853 SLC46A3 PITPNM2 RPN2 ZKSCAN3 RIMS4 ZNF205 ELP6 NAT1 BHLHE41 TMEM131 CDCA7L FEN1 KLF16 ZKSCAN5 NIP7 FEM1A PPM1G LZTS3 BAMBI RAI1 AGPAT1 TUFM NEIL2 MTFP1 CIRBP DENND3 WDFY1 CYP2R1 ABTB2 EED RDH13 LIN54 ZNF627 ZNF48 TMEM150A SDF2 SIK1 ESRRB ARID5A NAGS TP53RK KLF6 TMEM237 ALG1 ATAD2B ZNF544 RWDD2A TMEM218 FBXW11 NUP42 DUSP5 ADAMTS20 ARL6IP6 GTF2E1 SFPQ SF3B2 AUP1 YAE1 DERL2 ZNF225 MASP2 ZNF35 SCAND3 DCAF5 JARID2 ZNF45 ELL3 C6orf47 ZNF576 STBD1 CLPTM1 ZNF580 CYB561D1 SS18L1 INPP5A PXDC1 PSEN1 KDM8 HIVEP2 SLC30A10 TIRAP POP1 FRG1 TTC13 MIDEAS RBM20 NXPH3 MAPKAPK5 RNF26 DDX41 SFXN4 ARHGEF37 CSTF2T MED18 ARRDC3 APOM PEX11B GPT2 YIF1A TAPT1 PHC2 TET3 RNF180 NAT14 GEM USP6NL PLEKHG3 SNX14 ZNF790 GLTPD2 NUP50 C21orf58 MANF GLUL KCNAB1 RBPJ HOXB2 EIF4A3 MON1A E2F4 PROSER1 PTMA DGAT1 KLF5 OSER1 ZNF213 NOP2 ARRDC2 PDP2 MADD HAGHL SMCR8 ASF1A ANKRD36 RNF130 HSD17B1 ADORA2A SHC2 TFR2 CERK PARD3 SPICE1 GEMIN6 PPFIA1 INHBE SH2B3 POGLUT1 TMTC4 DVL1 DTYMK APOBEC3F PIGZ SLC11A2 WEE1 MEN1 RBBP9 ZNF776 FOS NRG4 RHPN2 SMIM12 ABCD4 PTDSS1 TCEA2 HEY1 ZBTB9 PKNOX1 TCTN1 PDZRN3 TRIM37 PPAN RAP2B SMG8 IDH1 ZDHHC20 TEX264 INTS9 PPP1R13L CIPC FTSJ3 ZBTB5 LPAR5 CAV1 C3orf62 GINM1 WDR53 SNX30 TET1 TTI2 AGAP3 ADIPOR2 AAR2 ZFP62 B4GALT5 DYNC2I1 CACFD1 CCDC142 LCORL GARIN2 RAVER1 PHF3 ZNF497 MED31 FERRY3 SNX9 BACH2 HK2 ZNF599 NR1D1 CD47 APPL2 LSM2 ARHGEF10L USP7 ARL6IP1 PIGC MTMR10 TANC2 USP37 ZHX2 TBC1D12 DR1 WASF2 ANKRD49 DHFR2 ARF6 RUNDC1 PDK1 POLR3C CDKN2D C15orf40 INTS10 RARA FASTK ZNF292 SETMAR TBC1D20 EIF4G2 PIGF FAM222B RBPMS CTNND2 PWWP2B SLC35B3 CIART GPR183 PLEKHM2 OCIAD1 ZNF620 CEP250 ARVCF SLC35F6 ADNP2 MNT NEK8 PHTF1 ZNF548 ACBD5 RRAGD C14orf93 CRTAP AMD1 DCP2 RNF103 GEN1 SMIM7 A4GALT EXTL2 GPR108 RNF144B PTPN11 LETM2 ATXN7L2 ZZZ3 BRD9 DCK ABHD14A KIN RALGDS TCF20 CXXC5 WSB2 YY1 CXCR4 NUAK1 SLC2A4RG CARD8 TMED1 BEND5 ACP6 MYCL TOPORS TPPP PDE4D ERBIN ZBTB21 FAM219A DUSP4 SCAI PHF21B ZNF551 ITFG1 TUBD1 NDNF STIM2 RWDD4 SURF6 GLCE SFXN2 HIPK1 PRPF19 FEZ2 SRPRA NOL3 TMEM101 GPAA1 CCNC PUM2 MBD4 NR4A1 BBC3 LTO1 ZNF493 BLCAP ZMYND11 ZSCAN32 POTEM NRM NUP160 SLC38A12 PRMT2IP ZBTB1 ALG11 HELZ EMP2 DNAJC14 CTDSPL RNMT LONRF1 TEAD3 KLF10 ELMO3 SMAP1 ZNF343 IER2 TRAK1 CNKSR3 ANKZF1 NPHP1 PPP1R26 RECQL5 TGS1 NIPAL1 PEDS1 ZBED4 ZNF598 PRICKLE2 PIGV ABCC5 ZBTB25 MBD5 RBM38 TCAF2 CPOX ZNF268 NCK1 SLBP M6PR FADD CACNG8 SLC26A2 DPAGT1 INTS14 APH1B ZSCAN9 RCE1 CASTOR1 ANKAR SLC19A2 USP32 RNF145 CLK3 FZR1 BBX IPMK CTCF KAT5 RASL11B ZNF215 FHIP1A LIMS2 ZBTB38 AIFM2 CCDC137 ACBD4 IL10RB DHRS1 YIPF1 NUP85 DDRGK1 CTTNBP2 TENT4A FBXO9 SLC25A17 FLRT1 MTA2 CHID1 TMEM217 ELF3 UNG MAML3 LSM6 ZFP36L2 AGBL3 TNKS TCP11L2 LCMT2 BCL6 LZTFL1 AKAP10 MFSD8 CLP1 GLCCI1 PALB2 ZNF251 COQ4 PDCD6 SHANK3 NELFB GSE1 MAPK7 ZNF491 KIAA0319L ZNF689 TOE1 SOX4 FBXO21 LMO4 TOM1 RAB34 DNAJC16 DOLK LTV1 PCMTD1 SPRY2 CYP4V2 LY6G5B BRPF1 GTF2F1 CNPY4 COQ8B TMEM62 LIMD1 MOSMO COPS7B ZNF785 IP6K3 MAP6D1 GATAD2A NRSN2 HES1 WIPF2 SEC22A TMEM138 STRADA AK4 TET2 CRTC3 ADRA2C MED6 PHLPP1 ZNF30 FAF2 TTC4 TMT1A ITPRIPL2 MAP7D1 AKAP13 MAD1L1 TCP11L1 LRRC58 C17orf58 OTUD1 PAPOLG TTPAL JPT2 MANSC1 UBAP1 TMEM102 NFATC4 SEC24A SRSF6 SPATA13 PRSS8 SAXO2 ASXL2 PAK4 SMARCD2 ZBED8 ORMDL1 PANK2 RNF6 MAN2A2 ZBED8L STAG3 CENPS RCOR2 WDR91 BRD8 GTF2IRD1 GTF2B LPCAT4 ABHD16A GRK2 CHD8 MMRN2 CTDP1 GRK5 N4BP2L1 C1orf21 GNB5 NYAP1 SLC45A4 PPP1R35 ZSCAN16 TTC14 MPHOSPH8 ORMDL2 CDC25A C2orf42 INHBB RICTOR THAP1 PIK3C3 RNF170 RASD1 TXNDC12 JPH1 SCAMP3 ACTR5 ZNF160 IL11RA EIF4EBP2 KLF13 TMEM9B HTRA2 CBFA2T3 NOG BHLHE40 TARS3 ZNF26 RMDN2 PIAS1 HNRNPLL ATXN7L1 RAB20 FNIP2 C10orf71 RIOK1 RHOBTB2 PPARGC1A UTP3 TEX261 MNMIP1 SIDT2 SPATA31H1 DNASE1 SLC6A13 PFKFB3 BCL10 DDX39A ZKSCAN1 LPIN2 FUCA2 ZNF217 ASTE1 JAZF1 MAST1 C10orf95 ERGIC3 GPR146 FKBP2 DPM3 EEA1 UNC13B MPZL3 WDR7 MYRFL SLC39A9 ZNF282 MTSS2 CAMSAP1 CPEB4 GLTP RNF217 TUBB4B INIP GNA12 FBXO34 PPARGC1B CDKAL1 NUP58 GPCPD1 ZNF770 NCS1 GAA SPATA25 MRPL17 ABL1 NPY1R CCNF SDE2 TBPL1 HNRNPU GADD45B PEX39 SV2A PFKL RPN1 KSR1 TRIM33 SLC30A6 AGER SEC23B LYAR HACE1 ING1 ZKSCAN7 RREB1 ZBTB18 TFB2M VANGL1 C12orf76 GPSM1 ESRP1 COX19 PAWR SLC35D1 PHC3 ZNF317 ATF1 MRPL11 PLCL2 STT3B CMKLR2 IGFLR1 ELOVL4 UBE2N SLC9A2 CDK14 MDM2 BRIX1 PLIN2 ARID1B ZIK1 LSM11 RRAD ELP5 USP28 WSB1 DUOX1 OSBPL2 ATOSA TICAM2 MN1 MED23 MAF MAPK1 BSG SEC63 BCKDK ENDOV ZNF460 FBXO33 USP30 GGA2 ZNF592 TM9SF3 TMEM216 HEXIM2 TIPARP PITPNB ANKRD36C VPS26C MXI1 ATP6V0B KLF9 H6PD CHAMP1 B3GALT2 GATA4 TMCO1 CDIPT HDAC9 MAML1 MRPL28 ZFPM2 ZNF281 TAOK1 EIF5 TMEM60 RANBP1 UQCC4 UQCC6 TSEN2 EEPD1 TOR1A TRIP11 NR3C1 MKNK1 TMEM205 FLCN NLN MPDU1 ERC2 PIGQ TLCD5 SLC5A6 FOXO3 RIC1 NAMPT ZNF543 SLC25A34 DDIT3 CNNM3 ZNF230 FAM8A1 NOCT ZNF227 LRRC2 ZNF263 TMEM222 NUCB1 SIAH2 C8orf76 ALMS1 RARB ATP1A1 FOXJ3 MAT2A TSNAXIP1 COMMD5 SLC30A2 PPP4R1 ADCK2 LEPROTL1 QTRT2 ZNF235 ZNF521 DHX57 SETD4 ARNT2 DENND5B ZNF772 BCL7A MFHAS1 ZNF57 METTL14 ATRAID KDM4B HDAC3 ZFP2 TSPAN31 PER1 ZNF653 MRM2 CBX4 TSSK4 PHF19 EGLN1 UBAP1L ZNF425 ST3GAL3 MEX3B MYO18B TMEM51 MTMR3 ZNF607 CLN5 AKNA HACD4 CELF5 GNA13 UCP3 RORA OXSM METTL18 MSL2 ZNF655 IQSEC1 FBXO32 GZF1 RRAGC SRSF5 SLC9A8 ZDHHC13 CUL4A TAOK2 NUDT17 DNAJB2 ELF2 ZNF530 MOB3C ROCK1 AP1G1 ERCC4 POMT2 ZBTB42 SKIDA1 GTF3C5 PPTC7 FNIP1 DVL2 ZNF628 TMEM260 MYADM FOSB SIGMAR1 STK35 MTERF2 TM7SF2 ZNF155 TBC1D22A THRA SACK1G WDCP NDST2 LRRC20 ZFP36L1 ZDHHC6 NR1D2 CREG1 PHF20 GSK3B CHST10 CDK18 PPFIA3 EFL1 PHF10 PIM3 SRPRB JMY ALG9 C1orf216 WDR81 IP6K2 CREB1 QRICH2 CCDC25 ZMAT3 SLC16A13 ZNF304 C6orf62 RFXANK IRF2 CABIN1 ZNF836 HMGB2 FKBP5 CASKIN1 SLC35C1 NR2F6 ZNF805 TXNDC15 ZC3H13 SSR2 RHOQ CYB561A3 DBR1 MAPK6 AHDC1 CCSER1 MITD1 PTRH2 PHKG2 ALG5 ATXN1 FAM124A CDKL3 UBAC2 ZNF485 CEP41 CYP46A1 FAM228B TRAM1 MANEA LGALSL KCTD1 ALG8 PXN FSAF1 KCNJ14 BSCL2 HSPA5 MRPL23 ZNF433 MTHFSD DOLPP1 PHLDA3 FLAD1 KLHL2 CSRNP1 PSMA4 XPNPEP1 HMBS ZC2HC1A R3HDM4 TULP4 COG3 WHAMM SPIRE1 G6PC3 INSIG1 SLC33A2 ATR ZNF862 DENND5A PDXP FAM219B OSCAR TM9SF2 MYC ERP44 SAMM50 RNFT1 ZNF396 ZNF625 RGS17 RASD2 NKX2-5 FBXL6 CUX1 DYRK2 IMP3 HECA MTHFR HGSNAT SLC41A2 NEU1 PLEKHO1 CDK5 TMEM139 SAPCD2 CCDC32 CCNG2 TRIM36 TMEM42 DUSP10 TMEM63B ABHD12 MMP19 TARBP2 ALG12 CARD9 ERICH1 OXSR1 ANKRD33B NEURL1 TUT1 TICRR MRFAP1L1 GAB2 IGF2BP3 JUN SPHK2 LYN RSAD1 SLC25A35 EMP3 BAP1 CNIH1 RSF1 FOXN2 FRAT2 TRIM56 ZBTB49 TMEM68 SCAMP2 DZANK1 SLC1A4 FAM184B RARS1 CCDC66 DNAAF2 ZBTB2 SRBD1 ZNF91 TTL IFT43 ARHGAP45 RNF32 TRIM66 RAB3A IFT70B KCNJ2 STXBP4 DGCR8 FOXN3 ZNF486 CCNY RSBN1 LRRC66 ZBTB20 ORC2 PIK3R4 POP4 NEK7 KIFC3 NFIL3 CPEB1 MAFF SLC16A6 GPR137 SMARCD1 RCSD1 ZNF490 SETBP1 ERLIN2 ZNF516 RAD9A WDR45B RCAN1 ZNF546 SERPINB9 TMEM181 ARV1 ZNF484 EXO5 ZMIZ1 GHDC SLC15A4 SLC61A1 PNMA1 RNF126 SMPD2 ZSWIM3 IQCC GUSB TSC22D4 PUS7 SERPINE3 GARIN1A FHDC1 LRCH1 SF3A3 SNX25 IRF2BP2 PATZ1 ATG9B POU2F1 MED26 PNRC2 SLC30A5 TNRC6A TST CBX8 MORN1 CRELD2 ZNF579 RILPL1 SLC35B1 FAIM PGAM1 AP3D1 HARBI1 SEC62 KLF11 CCSER2 SLC25A25 ABCF2 ZNF226 CDC7 AMPD2 GAPDHS LDLRAD4 JKAMP TMEM220 SLC2A1 MAP3K13 ZBED11 RING1 TNIP1 TBC1D24 ZNF184 TLCD3A SLCO3A1 TRMT10C SUGP1 KANK1 SLC38A2 RMDN3 OSBP TUSC2 MEPCE FAM234A ZNF224 JAKMIP3 CTSK ZNF671 UBE2O SIRT1 VPS37D CDAN1 ANKLE1 ARHGAP12 USF1 PPM1K TGFBR2 DNAJC10 PSMG4 ITGAE GLB1L YIF1B BCL2L1 EWSR1 MAP10 MXD1 CDK5R1 FGF11 MCPH1 DUSP3 ADARB1 ZBTB43 ZSWIM1 FAM13A FAM131A PPP2R1B ALG14 ASCC3 HACD3 ZNF14 ZNF266 ZNF75A SLC29A3 C8orf48 ORC6 XRCC2 NUAK2 ZNF7 ABHD4 CELF1 MBIP DYRK3 CYREN ATPSCKMT ZNF174 HM13 ETV6 ZNF639 UFL1 RNF25 VEGFA BLOC1S1 ZBTB34 ALG3 SLC35B4 NPPB CDC42SE1 TTC32 BBS10 MCOLN1 KLHL26 LRRFIP1 SLMAP TGFBR3 LRR1 CNNM1 SMAD9 ZNF547 ING2 TBC1D13 ELOVL6 SMAD7 ARID2 ZNF814 CCDC134 MLLT3 QTGAL UNC119 CEBPB ANKRD37 KRABD3 FASTKD3 DCAF16 ARL6 SREBF1 STX2 SH2B1 LAPTM4B UMPS ZFAND3 CTSC AKIRIN2 CHCHD7 SPINDOC MTFMT RESF1 ZRANB2 ELAC2 CASP8 DTD2 ZFYVE27 C1orf56 RABL2B NUP214 RBM24 SNRNP35 TMCC1 YAP1 PIGM LUC7L3 ALG6 CLDN9 ERMAP BCAR1 SPPL2A FASTKD5 NAALAD2 SLC67A2 RER1 DYRK1A CYTH3 ELFN1 DNASE1L2 TWNK AXIN1 KHDC4 HEXIM1 MAP3K21 SLC22A5 RBM26 PSPN EDN2 GNAZ SAMTOR NECTIN3 ZCCHC2 MIMS1 NLRC4 SURF1 RHEB CCDC71 CAPRIN1 AFG2A SRPK2 TBC1D4 RFT1 SULT4A1 ZDHHC18 RTN3 MTERF1 PPP1R15A RAB11FIP3 PPP1R16A EFNA3 PRCP LSM14B ZFP36 TECR FAM227A UAP1L1 UBALD1 ZNF789 JUND ZNF382 CLK1 BCR PIP4P1 BBS12 CMTM6 DNAJC6 ICOSLG TMEM177 BOD1 KCTD16 FAM78A FITM2 ULBP3 KDELR2 PRR14L LCA5L ZNF780B DHX32 PTCH2 NHLRC1 PFKFB4 CARD19 FEM1C ATXN7 MPRIP CSRNP3 ZMPSTE24 PYM1 TMEFF1 SLC41A3 SMUG1 GLS2 ZRANB1 CPNE1 DNAJB1 GPATCH8 PTP4A1 SH3BP5 SRD5A3 GP1BA PKD2 EIF3B BCS1L NELFA DACT3 YWHAG ARMC7 KCNE1 PLA1A XKR8 DOK3 DTNBP1 ERP29 FZD5 CCDC174 DDHD1 ZDHHC24 CTR9 AMOTL2 GATA6 IRF3 FBXL14 GPR180 ALOX12 ZNF594 NOSIP S1PR3 JPH3 RPUSD2 MAP3K10 ZNF12 RNF111 DHRS13 TAF5L HILPDA RBM4B AFF4 ZNF616 SFXN5 RBBP6 THRAP3 PEX16 EMC3 EID2 ZNF709 TSPAN9 ZFYVE19 DUSP1 WRAP73 ZNF697 TMX4 IER5L CHST14 TM2D2 TMX2 TCTN3 CYP26A1 HMGCR GRPEL1 GLOD4 APIP PAK2 RSRC2 TBCC DUSP16 SIX5 MED13L FAM110B KDELR1 ELOVL5 MARK1 CCDC17 ZSCAN25 RNFT2 ZNF844 THUMPD1 TFIP11 ZNF211 MUC20 PITPNM1 SLC38A9 KMT2E CDK19 INPP4A KIAA1328 SCD ZNF782 SUOX ENO2 RHBDL1 KCNQ4 SLC25A36 BRD10 TTC23 PPP1R37 DUS3L RSBN1L NRIP1 KLHL24 GAR1 DNAI4 LZTS2 HRK ARK2C YES1 ELMOD3 TMEM147 MAP2K4 FOSL2 SH3BGRL2 ZCCHC9 JADE1 SOBP TP53BP2 PGBD4 SLC6A9 SEC61A2
